Paper: PMC12697896
Gene lists read by software from the paper's tables and supplementary files (Rummagene). Names were converted to human gene symbols, whatever the organism studied; row order is not kept.

Column: ADVS-12-e12407-s001.pdf-23-Lysosomal
Genes (9): MCOLN1 SYT11 SNAPIN RAB3A DOC2A VTI1B SPHK2 VAMP7 SYNGR1

Column: ADVS-12-e12407-s001.pdf-23-Unnamed_0
Genes (13): ARID3A ATF4 ARNT CEBPB CRX PITX2 CREB1 AHR APEX1 BRCA1 CACYBP CEBPD JUN

Column: ADVS-12-e12407-s001.pdf-23-Unnamed_1
Genes (14): ESRRB ETS1 MECOM E2F6 EBF1 FOXA2 EGR1 FOXA1 FOXF2 FOS E2F1 ELK4 ELF5 EN1

Column: ADVS-12-e12407-s001.pdf-23-Unnamed_2
Genes (14): GLI2 FOXL1 GATA2 HNF4A GATA6 GFI1 FOXJ1 HIF1A HNF1A GATA1 HINFP HOXA5 HNF1B GABPA

Column: ADVS-12-e12407-s001.pdf-23-Unnamed_4
Genes (14): SMARCA2 RXRA RBPJ PRRX2 POU1F1 PPARG PLAU RELA POU5F1 SOX10 RUNX2 RUNX1 POU2F2 SMAD4

Column: ADVS-12-e12407-s001.pdf-23-Unnamed_5
Genes (13): SOX5 TCF4 SPI1 SOX17 TBP SPZ1 SREBF1 SPIB SOX2 STAT3 SREBF2 SRF TEAD1

Column: ADVS-12-e12407-s001.pdf-23-Unnamed_6
Genes (14): YY1 TFAP2D TP53 ZFX ZFHX3 USF1 ZNF148 WT1 TEAD2 TFAP2A USF2 THRB TP63 UBTF

Column: ADVS-12-e12407-s001.pdf-24-AAMDC
Genes (61): DDRGK1 DBI CORO1B CRIP1 COX6B1 CMPK1 DNAJB1 CAPN1 CYCS COX5A ACOT7 ACBD3 CRK ALDH16A1 CNN2 BAG3 CNN3 CSRP1 ARPC1B AHNAK2 CAB39 CRYZ CSTB CD46 ARHGAP1 ACY1 ARPC2 COX5B CDV3 BPNT1 CASP14 CROCC ANXA7 AIP CFL1 CHMP1A BID B2M AK1 ATOX1 ALDOA DNAJC8 CALML5 DCTPP1 CPOX AP2A1 AHNAK BSG DBNL ASL CAP1 CTSC DIDO1 CD2AP CASP3 ACAT2 ARHGDIA APEX1 DPP7 CAPNS1 DPY30

Column: ADVS-12-e12407-s001.pdf-24-DPYSL3
Genes (61): DSTN LAMTOR1 LAMTOR5 HADH LGALS3 LARP7 G3BP1 DUSP3 GUK1 GMFB EIF4EBP1 GBE1 GLO1 JUP FH HNRNPL GALE DTD1 GSTP1 LPP LGALS1 LAMC2 EPS8L2 GNB1 GSTO1 GDI1 ITGA2 GYG1 ITSN2 MAN2B1 FHL2 GGH HSPG2 HLA-B FDPS ECH1 HNRNPA1 ITM2B LDLR EIF4H IGFBP7 HINT1 FKBP3 EIF4G3 FUBP1 LDHB LAMTOR3 ISOC1 GNB2 ITGB4 IMPA1 LAMP2 GDI2 GAA LTA4H FKBP1A GALNS GRB2 EIF4A2 GGCT HSD17B4

Column: ADVS-12-e12407-s001.pdf-24-MANBA
Genes (61): OLA1 PPIH PDXK PGD PARVA NEDD8 PCBP1 PAFAH1B2 RBM22 RAD23A NES MVD NIT2 PNP MAPRE1 PEA15 RAB2A PDLIM5 PPIA PFDN1 PICALM PTBP1 MIF NIF3L1 PGM2L1 NOP2 PDLIM4 OTUB1 PDCD5 MMP2 PGM2 NONO PLXNB2 PRRC2C MKI67 PLIN3 PPA1 MTPN OPTN NAPA PLS3 PDLIM1 RAB5C PRDX1 PGM1 PSME2 MUC13 PRDX3 NLN NUFIP2 MYLK PRDX6 PCMT1 RAD23B PCBD1 RAB6A PGAM1 RAB1A PPP1R14B PAICS RBM7

Column: ADVS-12-e12407-s001.pdf-24-RNPEP
Genes (61): TOLLIP UBE2V1 UFM1 TAX1BP3 UBAP2L RPS21 RPS12 SIN3A S100A16 NHERF2 SRP9 SRSF7 WDR1 S100A10 TXN WDHD1 TAGLN2 VCL RRBP1 UROD TOM1 TXNDC5 SF3B1 TBCA SPIN1 UBE2K TBC1D4 TPT1 VASP RRM2 TFG RSU1 SNRPC SART1 ZYX RRM2B YEATS4 XPNPEP1 SRI UCHL3 TWF1 UTRN SEC23A UGP2 TWF2 SRSF2 VAPA URM1 SUPT5H UFC1 SUMO1 SERPINB6 SRSF1 TBCB VAT1 SORBS3 TES SORD SERPINB1 STAT1 SF3A1

Column: ADVS-12-e12407-s001.pdf-25-A2M
Genes (29): ARHGEF18 CD63 CDH13 CTSZ COL7A1 ASCC3 CALU CDA AGRN COL5A2 COL5A1 BLMH AXL CNPY2 C3 CTSB BMS1 CTSL ATRN COL4A2 BASP1 CDH2 CALR CXADR BTD ANP32B DBN1 CD44 DDX21

Column: ADVS-12-e12407-s001.pdf-25-EEF1B2
Genes (29): GLUD1 PDAP1 GPC1 LAMA5 HSPA5 LAMC1 GOLGA1 P4HB FBLN1 HSPA6 HBB NUCB2 PDIA3 FN1 IGFBP2 PLOD2 LMNB2 FBN1 HDGF NRP1 ENO3 LOXL2 HSPA13 FSTL1 LMNA LAMA4 GRN GNS HSPA9

Column: ADVS-12-e12407-s001.pdf-25-PLOD3
Genes (29): SUMF2 SUB1 TPM1 SPARC RPL13 RANBP1 PSMA3 TPM2 SDC4 PSAP SPTAN1 RPL23 TPM4 TIMP2 TNC SAFB PXDN PRKRA SERPINE1 PPIL4 SDF4 TPM3 RCN1 SLK SPTBN1 RDX RPL10A SPOCK1 PRKCSH

Column: ADVS-12-e12407-s001.pdf-26-Unnamed_0
Genes (33): RBPMS CYSRT1 TRAF1 TLE5 KRTAP3-3 TRIB3 POU2AF1 ANKRD10 OIP5 SMUG1 ATN1 KRTAP19-5 ZNF34 WWOX CTNNB1 PFDN5 DAZAP2 KRTAP15-1 DDIT4L TBX22 SPMIP9 UFSP1 KRTAP7-1 PSMB4 HOXA1 TINAGL1 KRT34 KRTAP6-1 KRTAP19-7 HEY1 VGLL3 DYNLT1 TRIM25

Column: ADVS-12-e12407-s001.pdf-26-InBioMap
Genes (23): HOXA1 PDLIM4 SMAD3 WDR5 PDLIM1 TRIM25 CREBBP HDAC1 HNRNPU NUCLEOLIN FOXC1 LEF1 CTNNB1 HERC5 MEF2A YAP1 EP300 YBX1 HNRNPK KAT5 NFE2L2 POU1F1 LDB1

Column: ADVS-12-e12407-s001.pdf-26-BioGRID
Genes (49): WNT6 SMAD3 KRTAP15-1 APEX1 POU2AF1 KRTAP3-3 KRTAP6-1 KRTAP7-1 UFSP1 CIC WNT2 WWOX WDR5 ATN1 KRTAP19-7 FOXC2 KRT34 AHCYL1 MSX2 TRIB3 PFDN5 LEF1 OIP5 RBPJ CYSRT1 VGLL3 WNT9A PSMB4 KRTAP19-5 DAZAP2 TLE5 HEY1 ZNHIT3 HERC5 ZNF34 SPMIP9 IER2 TRAF1 HOXA1 AHCYL2 CTNNB1 LRRC46 RBPMS HDAC1 WNT5A TRIM25 DYNLT1 WNT2B TINAGL1

Column: ADVS-12-e12407-s001.pdf-26-Unnamed_1
Genes (61): ALX3 CTCF HERC5 GSX2 EVX2 HIF1A CDX4 EVX1 BARX1 CUL1 HHEX CDK2 CDK7 CDC37 EN2 FOXC1 ARRB2 GSC FOXF1 AVP DLX5 FOXF2 DLX1 GTF2F1 CDC73 CTNNB1 CDX1 FOXC2 BARX2 GSK3B CYP1B1 RIGI AKAP10 CDK3 CFC1 CDK1 GRB2 FOXH1 GPR17 FOXE3 EN1 DDX1 ALX1 HMX3 HABP4 ESR1 ALX4 GPR158 GIPC1 GBX2 BARHL2 AHCYL2 EP300 EMX2 DLX2 FOXJ1 ARRB1 HNRNPD AHCYL1 HDAC1 GPHA2

Column: ADVS-12-e12407-s001.pdf-26-Unnamed_2
Genes (61): HOXB4 HOXA9 HOXB2 KLF16 HOXD3 HOXA5 HOXA11 LEF1 HOXC8 KIF3B HOXB5 HOXB6 HOXC13 HOXA3 HOXD11 HOXA7 LHX1 HOXA10 IER2 KLF9 MAPK1 HOXB8 HOXD10 LMX1B HOXD4 KLF14 HSP90AB1 HOXB1 HOXC5 JUP HOXB7 HOXA13 HOXC11 LHX8 IRX6 IKBKB HOXD9 HOXA4 HNRNPL HOXB9 IRX5 HOXC10 HOXC4 KLF13 HNRNPU KAT5 HOXA1 HOXD13 KAT2B LDB1 HOXB3 HOXD8 MAPK10 HNRNPK HOXA2 KLF10 LRRC46 HOXC6 MAP3K14 HSPA8 HOXA6

Column: ADVS-12-e12407-s001.pdf-26-IID
Genes (61): PPP2R2B RBMX PROP1 NPM1 POU2F1 NKX6-2 PAX3 PTBP1 PURA NKX2-3 PBX3 MYC RFC2 MSX2 PRRX1 POU4F1 POU4F3 PCBP2 RELA MAPK8 PAX7 NFE2L2 NKX2-1 RAX RGS10 PDX1 MNX1 PAX8 MIPOL1 NKX2-2 NR3C1 POU3F3 OTX1 PDLIM1 NKX2-5 POU1F1 NKX3-2 PLOD1 NOTCH1 NUP62 NKX3-1 MEOX2 MYOC PRKACB POU3F1 NFKB2 PBX2 PLOD2 MEF2A OTP PPP1CB RBBP6 NUCLEOLIN RGS1 RBPJ OSTM1 PAX4 NCK2 PPM1G MYBL1 PRRX2

Column: ADVS-12-e12407-s001.pdf-26-Unnamed_3
Genes (42): RGS4 RGS19 RGS18 WDR5 TLX2 TOP1 SNX13 TLX1 YAP1 RGS2 RGS3 VSX2 ZNHIT3 VSX1 WT1 SATB2 RGS8 VAX2 YBX1 SMO ZIC3 ZEB2 UNCX SP8 RGS11 RGS17 TP53 RGS12 SMAD3 RGS7 SPMAP2 TLX3 TFAP2A SRSF9 RGS6 STAU1 RGS9 SIX3 SP2 RGS16 TRIM25 RGS5

Column: ADVS-12-e12407-s001.pdf-27-Primer_set
Genes (10): PITX2 MCOLN1 VAMP7 SNAPIN ACTB RAB3A VTI1B HOXA1 DOC2A SYNGR1
